Paper: PMC12211651
Source: Rummagene, which extracts columns of genes from supplementary tables. Genes are given as human symbols even where the study used another organism, and not in the table's order.

Column: 40001_2025_Article_2709.nxml-Table_4-Gene
Genes (11): ANXA5 ATP8B1 CALCRL CC2D2A CHRNA1 F5 FGA FOXP1 JAK2 NSDHL TLE6
